Paper: PMC5517520 (part 51 of 64)
Source: Rummagene, which extracts columns of genes from supplementary tables. Genes are given as human symbols even where the study used another organism, and not in the table's order.

Column: 41598_2017_5960_MOESM3_ESM.xlsx-Supplementary_Table_3-Unnamed_90
Caption: kinase substrates from PhosphoSitePlus6, we generated high, medium and low stringency consensus motifs for **3**  Supplementary Table 3
Genes (1453): TTN, VPS13A, SPIB, AP1M2, PTPRD, PIRT, FAM53C, ERCC4, PGA5, DNAAF3, MUC12, ANGEL2, ERICH3, KIF11, MED11, HP1BP3, PPP1R13L, NKX2-4, OSBP2, HTR6, VCP, GATA4, RIPK3, SLC16A11, SYT16, SPHKAP, PCDHB14, PDPR, SP4, GIMAP8, KIAA1549L, NAF1, PHF21B, MTF1, CDH15, POLR3D, MUC5B, CHAMP1, DMXL1, DNAH1, TLR8, TTLL3, DHX58, RABEP2, MPEG1, APOL2, CRH, RRAD, LRIT1, AKAP13, ZBTB17, FNDC1, PKIB, MCF2L2, DUOX2, SLC29A4, SCN11A, ERBB3, HGS, EEF2K, SNED1, ANGEL1, STRN4, ARHGEF5, OSCAR, CCDC13, TMEM131L, ATG2A, TMPRSS6, COL14A1, SIPA1L3, PREX1, ZNF438, SRRM4, UMODL1, CDH8, HOXB5, FBXO42, SRCIN1, SNX21, NPAS1, FOXK2, NOS1AP, PLEKHA4, BCL11A, ADAMTS1, ZC3H7B, PKDREJ, CDCA2, ODAD1, NFE2L1, KCNT1, TSHZ1, RTL8C, SMTN, MAP1B, SLC22A24, TEAD3, BAZ1B, PIGW, FAM47A, SAMD12, NUAK2, YLPM1, CLCN2, MYT1, MYPN, UPB1, RSRC1, ALPI, TPP2, DHX38, ARHGEF18, PKD1L1, APC2, TAF11, GPATCH8, ANK2, ERMP1, CHFR, CD1C, HTRA1, SP7, ZNF839, LBP, MAST2, ERCC2, COTL1, YTHDC1, MAST1, SAMD11, CBARP, ZCCHC14, CDH3, DNAJC19, AP4E1, MBL2, THOC2, PRDM2, PCDH12, ZNF335, GPR153, HIPK2, SALL4, KCNA6, TEX13C, ERC2, SMARCAL1, EMB, RIMBP3B, BCORL1, SUSD2, TNS4, MUC19, POM121L2, RFX2, CIPC, FASN, MIA3, BAHCC1, NWD1, ZNF106, ANKRD34A, PLIN1, TRIM37, HDAC5, SLC4A1AP, DGKK, CARMIL2, VPS8, DNAH17, RGS14, CSTPP1, C1orf159, MEAF6, RYR1, MEGF10, MAP7D3, GOLGA6L19, PARD3B, PLEKHG3, POLR1G, PEX6, REST, CNOT12, TTC9B, CXorf49, P4HA1, YIPF6, WASF3, PALM3, CLHC1, BRWD1, FRMPD4, GCC1, PLXNB1, SIRPG, SEC16A, SLC39A4, IHO1, RPAP1, VPS26B, NLRP2, FBXO4, HEATR5B, NAV1, AK9, ARHGEF9, WDR24, IKZF4, ADGRG3, HUWE1, RBM19, IL17RA, TRIP6, RPP14, SH3TC1, UPK1A, HMGXB3, HOXC4, TSC22D4, CABIN1, PTPRQ, CUX2, NAV3, TRRAP, OPLAH, GRAMD2B, PCDHB8, FAM117B, AKT1S1, SYN1, C1orf35, YBX1, ZGPAT, SAYSD1, MECP2, NEUROD2, ULK2, POFUT4, ROBO2, TSPOAP1, PAM, PHRF1, CCDC144A, BICD1, PDE6A, EPRS1, SYNJ2, PLEKHN1, TSHZ2, IGSF9B, TXNRD1, C2CD2, UTP20, EMILIN3, PARD3, CSF3R, RPGR, ESPNL, CUX1, FLRT3, CENPU, RALGPS1, TJAP1, MFRP, PPP1R12B, FHOD1, EEA1, LIMA1, LMTK2, VPS50, SOX4, NACA, POLQ, GZF1, WAC, GAS2, ESPN, VSIG10L, TEAD2, CHP1, PAG1, DDIAS, CLPTM1L, MCF2, UBQLN1, ADAM22, ZKSCAN3, SPATA31D3, GOLGA3, MTCL1, CELF6, UBE2O, ARID3B, ITGA5, PYCR2, SIRPB1, FBXL16, APC, RNF139, HSPBP1, HOMEZ, KIF1B, ARHGEF28, SLC46A3, WFDC2, ZNF23, TXLNB, PNLIPRP1, METTL22, STOML2, ARHGAP11A, CCDC86, FAM53A, MAP3K2, PIP4K2C, APOL1, ASCL4, BCAN, UNC13C, MAB21L4, COL12A1, KMT2D, RIF1, OSBPL5, SIPA1, IQSEC3, KANSL1, PJA2, ROS1, ZHX3, SLC15A3, NLRP7, ARID4B, CHD3, RNF40, TBX15, UBR4, COL1A1, TRIM58, SLC5A6, MARCKS, ANKRD24, ZBED4, EYS, PREX2, ARTN, MRGPRX1, ASCC3, OPA1, ESYT1, EHBP1L1, STARD13, WNK3, GPA33, RIMBP3, TACC1, TRPS1, MAP3K6, BCAS1, BOC, NTN5, IST1, TSPAN16, ABHD3, SEC14L5, SREBF1, ADRA2C, DPP8, MKRN1, MADD, GOLGA1, MUC16, SLX4, POU3F2, GP1BA, FOXK1, TBCE, MEGF11, ZNF516, SYNPO, NOL4, TIMM23, TMPRSS9, DYTN, MUC2, CFAP251, LMLN, CBLB, KDM5B, CCSAP, DOCK6, GORASP2, SPTA1, PWWP2B, SENP6, PHF20L1, LMF1, AKAP6, CPAP, ALPK2, IGDCC3, ZNF608, POU3F4, MESP2, STBD1, TEAD4, SCAP, NLRC5, FHIP1B, COL21A1, RABEP1, SP8, GREB1L, FAM184A, KCTD13, RABGAP1, AMPD2, ESRRB, CTAG2, ARHGAP10, KDM3B, WFS1, GCGR, MUC5AC, KIF26A, CES2, GFM1, RNLS, CLEC11A, PLPPR4, RADIL, TPD52L2, COL11A2, FCSK, WEE2, BICC1, RAB10, ANK3, ATG12, DRD5, SUSD6, ZNF804A, CRAMP1, LAMP1, MAP3K11, DACH1, GOLGA6L10, BRD10, HNRNPUL1, SCARA3, FEZF2, FADS6, HSP90AB1, KRT84, PEAR1, CYP2C19, FERMT1, CRACDL, DSCAM, METTL3, MPP4, KCTD10, ZFP36L2, COL7A1, ACIN1, ZNF565, WNK4, KATNIP, TBC1D2, SBK3, SCAF1, ENTREP2, ZNF292, NGLY1, HEG1, NOL9, BLTP2, ASPSCR1, AKAP12, SMG8, LRIG1, CCDC77, RCCD1, RIMS2, TBC1D5, APOB, RNF113A, CUL9, ALS2, FLNC, FIGN, CSNK1D, FANCC, ADGRA1, TBC1D4, GPR179, MSX1, ZNF717, CTSF, TRPM2, MKKS, NUTM1, MED1, SETBP1, CDH19, TMEM132B, STRIP2, SLC23A2, HDAC8, FANCM, NAA30, ARHGAP44, PTH2, SLC4A9, SOX12, AP3B1, FOXH1, TRMU, TMEM260, MAGIX, INPP4B, FNDC4, KMT2B, DVL1, C15orf62, PHOX2A, SYNE2, CSMD3, LMOD1, CTTNBP2, SEMA3G, A2ML1, PAK2, EIF4B, ACADVL, PCDHB15, CLVS2, GOLGA7, ARHGEF19, SSC5D, MFSD2A, CCSER2, RUSC1, AKAP9, COG5, VSTM2B, PLEKHA1, MOV10L1, CERT1, MINAR2, PRG4, PPIP5K1, NFKB1, RALGAPA1, SLFN13, ATXN7L3, CX3CL1, COL16A1, TMEM151B, FGD5, SPATA31D1, EIF5B, TP53TG3, ADGRG4, SIRT1, DCHS1, TMA16, CLASP1, WDR90, TRIO, RTN1, EMILIN1, HSP90AA1, COL5A2, TP53INP1, KANK4, SACS, RTN4R, INPP5J, KIAA1671, AEBP2, PODXL, ARHGAP39, FIP1L1, MICAL1, USP37, CIZ1, CAPN12, RPS6KC1, SIX5, CASZ1, SKIC2, PAPLN, KRT12, FBRS, NFKBIA, SF3B1, C8orf34, SH3PXD2B, CSPG4, PLEKHG2, ZMIZ2, SKI, TSC22D2, BIN2, PTTG2, CFAP96, PTGER3, EPPK1, STIM2, ARHGEF2, ZNF76, CD1D, FAM193A, BAIAP3, CACNG6, EHHADH, MEX3D, DLC1, ZNF282, SRRM2, PPP1R10, FLYWCH2, COL22A1, ALPP, SPATA18, CCDC85C, LRWD1, SKIDA1, APOL4, SLC11A1, TMEM87A, NYNRIN, ROBO1, CAPN15, DTYMK, KCNH3, TTC28, PEX1, C1orf53, MEIKIN, PDK1, UNC79, CASC3, NOPCHAP1, MYZAP, GPBP1, HOXA11, CACNA1C, MATN4, UNCX, SRL, TENT4A, CTC1, PXK, FST, BRSK1, BRWD3, TRIM33, COL4A3, ERV3-1, COL5A1, TEX13B, STK36, GLIS3, IGL, TIAM2, PCNX3, BLTP1, GIPR, ADGRA2, PCDHB5, MOBP, HVCN1, C17orf78, KLHL26, BAZ2B, MTMR3, ERBB2, FOXE3, CPLANE1, UBR5, ATOSB, CIB2, HCRTR1, NIPBL, TRMT61A, SEC62, ZNF273, ZNF618, TTC27, TBC1D16, EPHB4, PRDM13, VPS35, PRMT2IP, SHH, CMYA5, IPO7, FAM186B, COL17A1, CYLC1, NCOA7, HCFC1, LMAN1L, ACVR1B, DNAJC13, LTBP3, TENM2, JARID2, PHF14, SIGLEC1, SEC16B, INTS6L, EFNB1, SYVN1, PCDH11Y, SIPA1L1, DCAF6, RNF149, SH2B1, DUX4, PRDM10, SCN4A, PITPNM2, PNPLA1, ABRAXAS2, IL21R, ZGLP1, OR2G2, CAMK2B, ADAM32, WIPF2, EIF2AK2, CLMP, LRRC37A, POU2F1, TRO, ACAP2, ANKRD36C, KIF26B, HIVEP2, E2F4, FDXR, PCDH11X, TNS3, PHLPP1, SMTNL1, HEATR6, LRRC37A3, RIC8A, CHD8, FAM171A2, NR2E3, ARID4A, RBPMS2, EIF4G1, VWA5A, TET2, STON2, ZDHHC14, TOGARAM1, EVPL, GJC2, TNK2, HS3ST3A1, GOPC, ATP10B, ZBTB4, SACK1H, RPS6KA4, ADGRF3, C1orf210, UQCRC2, PBX4, SRSF8, SCARF2, BCLAF1, COL2A1, MGAT5, NSD1, FBXW9, CD4, STAC2, GLI2, ADD3, ZNF550, NHSL1, TOR1AIP1, DGKH, ROBO4, TRIM26, ARHGEF17, GBP7, TPRX1, CLEC20A, DCAF8L2, MVB12B, PPM1B, C16orf89, GAK, MTSS2, ATF7, SNW1, FOXD3, SNAP91, HIF1A, MROH1, MIGA1, MSRB2, ELANE, TAOK1, SEC24B, SSC4D, MICAL3, INSM1, SF3B3, BEND3, XIRP2, GOLGA8S, SYNPO2L, PLRG1, CREBBP, SPATA31G1, SPTBN1, MYO9A, FAM13A, DYNAP, MYLK3, ACD, CUL7, RELCH, NCOR2, PCDHB16, DACT2, ADAMTS13, PPP2R3B, BSND, ARMH2, SHOX2, DST, NHSL3, EPN1, SRPK3, SART1, CNTNAP5, ARHGEF1, RRP15, PCDHB10, FOXI1, PCDHB9, MED17, PLSCR4, SPATC1, SPPL2B, NUP188, TRIML2, PAPPA2, TUT7, SMARCA2, TLK1, ACAN, PERM1, CSPG5, ZNF544, EVI2A, RTTN, PIP5K1C, PGBD3, EIF2B1, CHD4, HLX, SMARCE1, WWC1, JMY, URB2, STX6, CD109, ATXN7L1, SP2, HSD17B11, ZNF488, MUC4, AHDC1, LMNTD2, MCM5, CDH16, TRIM44, GRAMD1A, ALMS1, BRAF, IBSP, NLRP6, NACC1, ANAPC2, MUC3A, PCDHGC3, MAPKBP1, COL27A1, PPRC1, COL24A1, PRIM2, BPTF, CTDP1, MYCN, NEDD4, HSPA4, LARP6, PCDHGB3, DHX33, TCOF1, ATCAY, TTLL6, DIP2C, STK11IP, MEMO1, BAZ1A, SCAND1, USP6NL, SLC12A6, ANKRD62, MOCOS, SLC9A5, PDE4D, FASTKD5, APOBR, ACRBP, DOP1B, CYP4F22, ATXN7, CHD6, MYOF, PRUNE2, CACNA1B, USP35, USP20, DENND4B, SINHCAF, MZB1, TMEM185A, HIVEP3, CNGB1, ISLR2, PTX4, KPNA3, VCAN, NCKAP5L, PIKFYVE, MFSD2B, HPDL, PLCB1, SHANK3, FAM170A, NINJ1, EEF2, RPUSD2, PHF1, MUC17, IGLL1, KRT7, FCHSD2, TCP11L2, SARNP, ZNF34, BTBD2, LCOR, ANKLE1, MAP3K10, ZFTA, SP9, DYNC1H1, CCDC180, TKTL1, TMEM200C, EVX1, SYT2, MED22, GLS, PARM1, DYRK1B, WWC3, M6PR, KCTD3, EVA1B, SRXN1, RAB11FIP3, PREP, ECSCR, APOA1, KLB, HCN4, SERPINA6, SOBP, TNN, DDI2, ASXL2, DOK2, OTUD7A, DMBT1, UNC13D, STK32C, FBF1, SEC14L3, RNPS1, PPP1R12A, RPS6KA5, SARM1, BCL11B, SYNGAP1, AGRN, ASTL, LAIR1, PSRC1, MYH7B, MCM3AP, LYPD3, DLX5, MLXIPL, FOXN4, SLC4A3, NCDN, PGA3, SPAG9, FAM227A, VWCE, MUC3B, ZXDC, KIAA1755, PROSER1, TSC1, CREB3L3, HIVEP1, ANO8, RIMBP3C, NICOL1, CTSC, HOOK2, ARL13B, DLD, CDK5RAP3, HNMT, DOT1L, DMRTB1, FHDC1, DOP1A, APOL3, RFXAP, INSM2, RGSL1, WIPI2, TPRN, ZNF143, C10orf90, CNOT10, CAT, MAPK8IP2, MUC20, DEFB130A, RETREG3, PPP1R15A, LINGO4, TNFRSF1B, FAM193B, AGAP2, CDC25B, GSDMA, ANKRD36, CASP8AP2, KBTBD7, MDN1, SECISBP2, UNKL, CEP192, IARS2, GTF3C5, NFATC2IP, FMNL1, MAP3K20, EIF2AK4, CTAG1A, WNK2, B4GALNT1, EPAS1, BHLHE23, FAM8A1, RNF207, MAP2, CHTF18, TG, AKAP1, TIMM22, DNALI1, COL4A6, RASAL3, CHD5, USP24, TEX13A, AKNAD1, SLC16A6, ZBTB47, BCO1, RIN1, ATG13, SYT3, MECOM, DRAP1, GATAD2B, CEP295, LIG1, PCNT, TRIP12, PRR36, UPF3B, VRK3, NKX3-2, HMX1, CACNA1F, RFC1, BSN, PIK3AP1, POLK, ARHGEF40, EGLN2, POU3F3, GGNBP2, SSR1, SETD5, SPTB, BASP1, SPATA31D4, NCBP3, PPP4R3A, PGA4, TEX10, IMPG2, OPALIN, PRKDC, BDP1, HIP1, PRRC2B, ARHGDIG, CCDC40, SLCO1B3, COG7, DZIP3, FAM194C, ARSL, DNPEP, GAS2L3, MGAM2, ALPG, UBTD2, PXDNL, CROCC2, CIMIP6, NALF2, SLFN11, ESPL1, C6orf132, LRRC37A2, SLC23A3, SORCS1, CEBPZ, PCYT1A, COL23A1, MYOG, IMPA1, INCENP, CLSPN, AMOT, KLF14, ZSCAN29, STARD9, TRAF5, ZKSCAN1, TAF4, SETD1B, LRCH3, YAP1, RYR3, MIDN, PCDHB3, NOTCH2, WDFY3, TNRC6A, RIPK2, GTF2F1, DCTN1, BAG6, RDM1, ARMC5, PAN2, ZKSCAN2, DSPP, TNKS2, AQR, OSBPL1A, TENT4B, PCYT1B, ARHGAP28, PPFIA1, TOX2, SMG5, PCOLCE, PITPNM1, BMPER, PNPLA6, PLPP6, SLC47A2, CELSR3, DHRS9, PHLDB3, PPP1R13B, OTUD5, HEATR5A, EP400, DDN, GOLGA6L4, ADGRF5, PGGHG, MBD6, ARHGAP32, HSF4, ALPK3, MEN1, GMIP, NRXN2, CCDC93, PTPRF, MED12, HLCS, RYR2, UBR2, RPL3L, BIN3, NR2F6, PRPF8, ARHGEF33, ACAP3, EFCAB6, MTMR4, LRRC7, LCAT, MKI67, DMKN, TRIM34, SRARP, ARMC8, PHLDB1, SHTN1, EGR4, HYDIN, AVPI1, CUL4B, ARMH4, ATF1, TIGD2, SPEG, NUMB, CCDC54, CCDC88C, NFIL3, SCN3A, GLIS1, LRRFIP1, USP19, ADRB1, TMEM245, NHS, TRIL, HECW2, HNRNPUL2, SYNE1, EIF4E1B, AMOTL2, NIN, USH2A, ULK1, AP1AR, NUCB1, ERAP1, MON2, SP140, TGOLN2, CCDC39, ARPC4, SLC35F3, DLGAP4, IQSEC2, GTF3C1, ZNF831, GSE1, MGA, SCRIB, CPXM1, NDUFS4, USP5, MACIR, DCLRE1C, ACTMAP, OTUD7B, NRG2, PLEKHA7, TEAD1, INF2, DNMT3B, VCPIP1, NKAPD1, MATR3, WHRN, MYO1C, ROBO3, KIRREL2, AREL1, BMP2K, JHY, MSTO1, TCF20, FRY, PRRC2C, HPS6, RSAD1, PLEKHH1, SP1, MUC22, SERPINF2, ZBTB1, SOX5, CTSW, TRIOBP, PDZD2, RAI1, LINGO3, AKAP8, LCA5, GPRC5C, CELSR2, ANKS6, HMGN1, SERPINF1, SLAIN1, NIBAN1, RAD23B, C9orf50, ZFYVE26, CDK15, ARHGAP31, STRIP1, PDE4C, VAC14, VSIG10, ZNF687, ATP13A2, PHLDB2, HLTF, GUCY1A2, LSM8, MAP4, RNF10, ADRB3, CARNS1, TELO2, AFDN, HACD3, FGD3, STXBP5L, KIAA1614, GCOM1, FOXN3, RCSD1, GCN1, PLCL2, MUC7, NCOR1, LBX1, NUFIP1, HELB, MACF1, MTNAP1, EIF4G3, ANLN, TBCK, CSMD1, TACC2, HOXD1, DBX2, FAM120C, ZNF469, GIGYF2, RNFT1, GGT6, SLC34A2, IGLL5, CDK13, TRIM6-TRIM34, CSMD2, FN1, MAP1S, MAP1A, MRGPRX4, BTBD9, GARIN5B, TMEM74B, SGSM1, TNRC18, KCP, ATG14, SETD1A, CCDC88B, NKD1, CACNA1S, MED25, MYEF2, TNFRSF13C, WASHC2C, PIGA, DACT3, IBA57, ADGB, NPR2, DMRT1, PROB1, FIGNL2, CSRNP3, TMEM69, PEX13, BOD1L1, SUFU, MARK3, TEX101, TSGA10IP, ARPC4-TTLL3, PPP6R1, HNRNPU, TOPORS, EIF2AK1, ZFHX2, CECR2, LAIR2, PIK3C2B, IER2, PCBP4, PDZD4, MAP4K2, SRRT, DUS2, PCDHB13, LRFN4, PCM1, MESP1, GNAS

Column: 41598_2017_5960_MOESM3_ESM.xlsx-Supplementary_Table_3-Unnamed_91
Caption: kinase substrates from PhosphoSitePlus6, we generated high, medium and low stringency consensus motifs for **3**  Supplementary Table 3
Genes (14): SPEG, CSF2RB, MAP2, SLC22A16, PLD6, GAB1, PAFAH2, SCARB2, DERL3, SERPIND1, NEDD4, LCP2, POLR3B, PES1

Column: 41598_2017_5960_MOESM3_ESM.xlsx-Supplementary_Table_3-Unnamed_92
Caption: kinase substrates from PhosphoSitePlus6, we generated high, medium and low stringency consensus motifs for **3**  Supplementary Table 3
Genes (60): ATG3, COL6A5, SYNE2, MSS51, EPHA2, GABRG3, DOCK4, HECTD1, RREB1, MYCN, KIF17, WDR76, SGPL1, IFT80, DMXL2, MAGEE1, MOAP1, EPHA3, CTPS1, EFCC1, ZRANB1, ERO1A, SYTL2, KLF13, TECRL, XIRP2, SPDYC, DYRK3, C4BPA, EPHA4, TOP3A, FSD1L, ERO1B, CSK, CDK17, CCNT2, DAB2IP, NDUFS1, JMJD1C, AOC2, TTC13, TMED5, SPA17, CUL4A, EPHA5, CHRNA7, DTX3L, PLEC, TNXB, ARHGEF10, KLHL11, SNAPC4, PRRC2C, MAP3K11, EPHB1, MUC17, KCNU1, EPHA6, MSH2, SECISBP2

Column: 41598_2017_5960_MOESM3_ESM.xlsx-Supplementary_Table_3-Unnamed_97
Caption: kinase substrates from PhosphoSitePlus6, we generated high, medium and low stringency consensus motifs for **3**  Supplementary Table 3
Genes (7): SDC2, EPHB2, EPHB1, EPHB4, RRAS, EPHB3, ILF2

Column: 41598_2017_5960_MOESM3_ESM.xlsx-Supplementary_Table_3-Unnamed_99
Caption: kinase substrates from PhosphoSitePlus6, we generated high, medium and low stringency consensus motifs for **3**  Supplementary Table 3
Genes (622): BBS1, KIF24, GAS2L1, SCARF2, INPP5D, CREB3L2, MAP3K2, ELK1, SSTR1, RAP1GAP2, BICC1, SLC34A1, ZZEF1, PRRC2C, LMNB2, HOXB3, MUC6, CCAR2, BRSK2, MAP1A, NPIPB7, ELF4, TBX18, RARA, RSRC2, TIRAP, ZNF48, BARD1, CNKSR1, SPATA31G1, EP400, ZEB1, NSD1, COL11A1, SMTNL2, TSPOAP1, RPRD2, TRIOBP, POLQ, TRIM33, AGAP2, CDX1, CHERP, LAMA4, ZFP36, ANKHD1-EIF4EBP3, RLIM, SAC3D1, PRRG2, FAM227B, COL19A1, MAP3K1, KIF12, NUMB, VWCE, PPP1R12A, S1PR5, NCCRP1, MUC5B, RTN4, DYNC1LI2, PAX2, KIAA1549L, MROH1, SAMD4A, PPP1R13B, CARMIL2, KMT2B, SHANK3, CASZ1, TMEM134, BAIAP2L2, SRCAP, CABP1, AHDC1, GOLGA2, MICALL2, TEF, DGKK, ELK4, VAX2, PIK3C3, AGGF1, MUC3A, PPP2R3B, RHOBTB2, SNCAIP, WWC3, COP1, INTS12, CELSR1, KCNA3, RCOR3, PKD1, ZBTB7A, IL2RB, EP300, ZBTB4, ANKRD13B, SIX2, TICRR, SPATA31E1, MDC1, TAF6, MYO15A, ARHGAP44, CRAT, ATRN, ADGRL3, PROSER1, SYNJ1, L3MBTL2, LIX1L, NPIPB6, XIRP2, RBM46, KSR2, TEAD2, QKI, PRR19, PITPNC1, GPSM3, COL27A1, TMEM245, PLEKHG5, CALHM3, ZC3H18, HELZ, RNFT1, WNK4, FAM149B1, NIBAN1, TEX264, COL18A1, MAPK7, ZNF276, TP53BP1, GAS2, TAF3, PODXL, KCNC2, FOXL2, MUC12, ZNF541, PHC3, TMEM131, DLG5, PDE12, MUC16, MAMSTR, KHNYN, CBFA2T3, LMTK3, NUTM2G, PHACTR4, CDK2AP2, ZFHX4, FOSL1, MUC3B, CACNA1H, CNPPD1, ACR, HCN4, ZNF444, INPP5J, UBE4B, RTL8C, TNKS2, COL7A1, MED13L, IGSF9, TNNI3K, ABLIM1, NYNRIN, DAXX, IRS4, AEBP2, TMEM200C, ZFPM1, SLC7A4, COL4A1, EIF4G1, SPACA3, IQSEC2, SSC5D, MSX1, KCNJ14, PIK3R2, GPHN, SREBF1, PCED1B, COL10A1, MTFR2, KCNH4, NPIPB9, KIF2B, COL28A1, DMAC1, AHSG, CDT1, ATXN2, PRDM2, MUC7, TADA2B, MARCO, TMEM59L, TICAM1, HPS1, MLNR, PACS1, CCDC187, PKP3, ASIC3, FCHO1, ING1, CACNA1I, CAMTA2, RIMBP3B, FBRSL1, BCLAF1, HECTD4, TRAPPC12, OTOP1, ZNF592, KRABD3, PDHX, TOGARAM2, FMN1, WIPF1, NPDC1, COL9A1, DOCK7, USP31, SHANK2, RSPH3, HS3ST3B1, COL4A3, SERTAD1, MRC2, MAST3, PHF12, DUSP8, CHRNA2, GRIN2C, FAM117A, CUL4B, CACNB2, PLXNB3, ZNF205, SERTAD4, TANC2, TRERF1, EPN1, RGL2, AJM1, GRB10, TAMALIN, VPS9D1, FOXE1, LAMC3, DAAM2, KLRG2, CENPA, ASTN2, CCDC87, DYRK1B, PRR14, HTT, PHF1, NHSL3, DCP1A, CUX1, ATF5, KLHL1, ELK3, SPATA12, MIDN, TIGD3, LAMA5, TCF23, SMAP2, PXK, PNPLA1, BPTF, ANKRD17, TBX15, WDR90, ZC3H13, FOXC2, HS3ST4, ADARB2, KMT2D, AJUBA, SYNRG, FBXO41, COL4A2, UTF1, ADAM11, FOS, CCDC174, PROB1, ATXN7L2, NAGPA, BCL9, SCAF1, RIMBP3C, NPIPB8, LDLRAD2, USP43, RNF215, DNAJC30, COL14A1, GIT1, SLC45A1, FPGT-TNNI3K, COL12A1, EPHB3, TRPC1, ESPN, PCDHA13, COL9A2, AMPH, RIMBP3, KMT2A, COL4A5, GBF1, TNIP1, BCL9L, E2F4, IPPK, KIF26B, MCRIP1, TAF4, EDEM1, SLC39A5, NPIPB15, POM121, MUC4, STARD8, LEFTY1, RNF167, DMRTA2, MPRIP, POLR2A, AP2A2, TGFB1I1, RSPH4A, ZNF526, LMOD2, FUT4, GGN, INCENP, GFRA3, CTTNBP2NL, ZMYND15, SPATA18, LPIN3, SLC2A4RG, PER1, ZBTB32, CDC42EP5, ADGRF3, ZNF703, XIRP1, KIF1C, PPARD, ZNF469, UPK2, BRF1, WNK2, HELZ2, EN1, PPP4R3A, VGF, PROSER3, POC5, KIF21A, PPFIA3, ARHGAP33, YEATS2, CRYBG3, SRRM4, MICALL1, ITGB4, MAP3K10, LYVE1, CLMN, PRKD2, HES3, CARD19, DPEP3, ENTREP2, NES, LMNB1, TMEM259, SOX1, PHF23, BSN, THBD, FOXE3, RARG, PHC1, CD68, NTSR2, PKDCC, SNAPC4, HELB, KANK4, SLC5A2, ZC3H3, MTM1, NOTCH4, CSPG5, HCN2, TLK1, ZNF503, SYNPO2L, ICE1, PTH1R, SUGP1, ANKLE1, CCDC88B, SRRM2, EGLN2, PHKA2, PRR36, PLEKHA4, SLCO4A1, MAP3K13, NFATC3, SRRM3, MBD6, POU2F1, DAZAP1, SEZ6L2, TGFBR3L, SNX21, BTBD1, ISL2, TTBK1, NEURL1B, PIM2, PCDH15, FAM181B, ZC3H4, COL5A2, TACC2, BRAF, E2F1, HES2, SYCP1, COL2A1, TAF9, ZNF292, PROK2, KDM2B, DOCK1, PPP1R37, PHF21B, SYMPK, ZNF775, DUSP7, PRDM14, KRTAP4-16, KDM6B, KLF4, NKX6-1, PLEKHG2, EZHIP, PHOX2A, MUC19, TOX2, MAP1B, KCNK15, ANKS6, MICAL3, DOCK6, FANCA, BIN2, SHISA5, LHX8, INSM2, KCTD8, INO80B, NALF1, PKD2, TBX2, PPP6R1, MLLT6, PRR32, PEAK3, PCBP4, KLF16, RARB, MYO16, CNGB1, ANO8, HUWE1, LMTK1, SRP72, ARHGAP4, GPR62, PHLDB2, C4orf46, WNT6, VGLL2, PKN1, LPP, SIPA1, ZBTB3, EPAS1, GLCCI1, THPO, ASPSCR1, SPHK2, RFLNA, B3GALT4, NCOA5, MLLT10, GLIS2, HPSE, LAMP1, MYPOP, FOXJ1, ISCU, CEBPB, IFIH1, CCDC88C, TNRC18, TTBK2, SMTN, CELSR3, MNT, RAB11FIP1, JMY, HOXC4, ACD, RNF31, PPP1R18, NYAP2, JAZF1, SLAIN1, NOCT, NCKAP5L, HUNK, TNKS, RAPH1, BAZ2B, TPRN, CTDSPL, COL16A1, SHE, APEH, PPFIA4, LRIT3, DENND2A, LRFN1, LURAP1L, ZIC5, ZNF142, SLX4, SIX5, NR2C2, NUTM2F, KCNQ4, PIAS3, ZP1, PECAM1, ZNF831, SEMA4C, USP1, TCF7L1, IQSEC3, ALOX15, CDH22, TSC2, GRID2IP, VWA7, IRX3, HTRA2, BCOR, FBH1, PAX8, TMEM74, GLI3, NCOR2, LILRB4, EPOP, ZDHHC18, TBC1D17, POGZ, PILRA, ACHE, PLPP6, COL3A1, MRTFA, PODXL2, BICRA, PIANP, MEX3C, MUC2, GMEB2, KIAA0825, WIPF3, UNCX, CD19, NR4A3, MORC2, RHBDD2, ADRB1, SASH1, ARID4B, SLC5A6, SLC16A11, MCUR1, CCDC102A, SH3BP1, STAC2, BRSK1, BACC1, WDR33, PHRF1

Column: 41598_2017_5960_MOESM3_ESM.xlsx-Supplementary_Table_3-Unnamed_100
Caption: kinase substrates from PhosphoSitePlus6, we generated high, medium and low stringency consensus motifs for **3**  Supplementary Table 3
Genes (489): BRAF, POM121, HCN2, EN1, RIMS2, SLC7A4, SERTAD4, HRH3, DUSP8, RIMS1, SRP72, GRIK5, UTF1, RTN1, PRDM14, DNAJC30, CD68, SREBF1, COL9A1, PROSER1, PCBP4, RTL8C, TNRC18, TMEM131, LRP10, NPIPB6, YEATS2, KANK4, TNKS, RNFT1, SYMPK, B3GALT4, KRABD3, MAMSTR, KIF26B, CUL4B, MUC16, TADA2B, GPATCH8, CLIP2, CARMIL2, SPATA31E1, KMT2B, TNFRSF10C, GLI2, DAZAP1, TICAM1, PRR14, C6orf132, NPIPB9, TEAD2, COL4A5, CTTNBP2NL, TTBK1, PPP1R18, SELENOV, PABIR2, CABYR, COL27A1, AMPH, ARHGEF17, MTRR, ZMYND15, NKX6-1, LHX8, E2F1, ATXN2, PRRC2A, KDM6B, ZNF831, WNK4, STARD8, IRAG1, AGAP2, EGR4, CARD19, KCNQ4, CDX1, TMC2, ZP1, NUMB, TGFBR3L, PPFIA4, BRSK1, RFLNA, SLC5A6, SYNPO2L, KMT2A, DOCK1, CNGB1, CAMTA2, SEZ6L2, GBF1, TOGARAM2, TPRN, WNK2, ACAN, MICAL3, EML3, TMEM39B, GGN, FAM53A, PRDM8, HOXC4, ACD, PPP2R5B, POC5, ADRA2C, PRR19, CCDC174, ZNF775, USP31, IGF2BP2, RPRD2, RSPH3, KANK2, HELB, CACNA1H, LILRB3, ATG4D, AEBP2, INPP5J, FBXO41, GPHN, LRRK1, BACC1, PHC3, REXO1, LMOD2, ZNF592, PALLD, TOX2, ACR, PCNX4, SALL4, KRT12, BLTP1, INSM2, BPTF, SRRM4, ATOSB, KIAA0825, NYAP2, STAC2, AMMECR1, PPP1R12A, BCL9L, IFRD2, SSTR1, RTN4, CACNA1G, WWC3, FPGT-TNNI3K, OTOP1, GLIS1, OXR1, MYPOP, KCNA3, EPN1, HELZ, SHISA7, DUSP5, JPH4, LURAP1L, MED13L, CIPC, CCDC92, MIXL1, SMPD3, SMTN, LMTK3, PPFIA3, BSN, ZNF469, POGZ, MADCAM1, ZC3H3, INTS12, KIAA1549L, CNKSR1, PACS2, TSC2, RIMBP3B, GLCCI1, TCF23, ADAM11, HCN4, CELF2, HIVEP2, ISCU, ATXN7L2, PPP1R37, CRB2, GAK, RIMBP3C, SOX1, ZBTB4, MAP1A, CEBPA, MTX1, FMN1, NCKAP5L, DDHD1, IRGQ, NRG3, MCUR1, AR, KIF21A, MAP3K2, BRSK2, SCARF2, SSC5D, POLQ, LAMA4, WIZ, UBE4B, PHF2, NAV1, CUX2, VGLL2, PRR36, WIPF3, INO80B, TMEM245, MTFR2, SEM1, ETV5, FCGRT, VAX2, MEX3C, PPP4R3A, SNCAIP, RNPS1, FAM117A, TEX14, ZFPM1, BARD1, PLEKHA5, TNNI3K, ESPN, MEX3D, ADARB1, DLX6, DGKK, SCAF1, BCOR, PRR32, EPHB3, USP43, CELSR1, TMEM74, PRDM2, GIGYF1, CDT1, ANKHD1-EIF4EBP3, BICC1, ASAP3, MACF1, ERC2, PIK3C3, SPATA31G1, ANKRD13D, BCLAF1, PKDCC, ZSWIM6, MNT, FHIP1B, NCCRP1, FOXC2, DAXX, UBAP1L, FOXD1, SHANK3, GMEB2, DRD4, CUX1, CACNB2, KSR2, NFATC4, DCP1A, SACK1C, PAWR, MLLT10, SYCP1, RASGRP3, AGGF1, SUCO, EP400, CDC42BPA, SRCAP, POU2F1, MCRIP1, COL3A1, LMNB2, IGDCC4, COL7A1, AP2A2, GRID2IP, MUC5B, SHISA5, POLR2A, COL19A1, BBS1, NXF1, IER5L, SEZ6L, PILRA, APEH, ARHGAP33, ICE1, RALGDS, COL11A1, DAAM2, MEGF9, MRTFA, GOLGA2, TRIM33, DENND2A, XIRP2, SRRM3, DOK2, KIAA1614, ZNF48, ASIC3, EFS, ATOH8, NPIPB7, SHANK1, FBRSL1, KMT2D, USP1, MDC1, MAP1B, CDK2AP2, NALF1, LRP2, C2CD4B, JMY, ZNF532, ARID2, DENND2B, DYNC1LI2, PRAG1, SNAI1, MICALL1, SERTAD1, ZNF205, TNK2, NSD1, INPPL1, COL4A3, TRPC1, COL18A1, PWWP2A, PXK, RHBDD2, MPRIP, ZC3H4, BRF1, ETV1, ZC3H18, LAMP1, NPIPB8, TMEM59L, DMAP1, NELFA, MAFA, SRPK3, BIN2, CALHM3, TCERG1, TNIP1, MORC2, IQSEC3, DUSP10, PLEKHA6, PTPRQ, EIF4G1, PRKD2, GALNT12, PODXL, PHLPP1, BCL3, ZNF865, COL16A1, RSPH4A, KDM4D, TIRAP, FGF5, ZEB1, KLF4, OTX1, PCDHA13, EZHIP, RAPH1, COL2A1, CHIC1, RLIM, GIT1, ARID4B, HS3ST4, PML, RIMBP3, GPR62, EPAS1, KLHL1, FSAF1, LMNB1, ZBTB45, MIDN, COL4A1, ADRB1, INHBB, NES, ANKS6, AHCTF1, KCNH4, COP1, NEUROG2, ZIC5, SLC2A4RG, SZT2, ERI3, THBD, PROSER3, SH3BP1, TTC31, SNTB2, TGFB1I1, PLPP6, TNS1, TBC1D4, ZFP36, CCDC102A, CLMN, MAP3K10, MYO16, HTT, COL12A1, MLXIP, KRTAP4-16, WDR33, PHOX2A, PHF21B, PIK3R2, PIANP, ACVR2A, CES3, PRRG2, PNPLA1, FAM222B, ING1, FARP2, CDC42EP5, MAGEE1, VWCE, ZNF444, MAST3, NHSL3, FOXA3, ZNF526, NCOR2, ZBTB2, COL5A2, CDCA4, C2CD4A, TLK1, DIDO1, FOXE3, SLAIN1, DLG5, DPEP3, HACD1, WNT6, PPP2R3B, PHF1, WIPF1, LPIN3, MARCO, PRDM6, NAGPA, GRIK4, ZIC1, MYO15A, SATB2, SOCS1, SALL3, LRFN1, TRPS1

Column: 41598_2017_5960_MOESM3_ESM.xlsx-Supplementary_Table_3-Unnamed_102
Caption: kinase substrates from PhosphoSitePlus6, we generated high, medium and low stringency consensus motifs for **3**  Supplementary Table 3
Genes (263): MEX3B, UBQLN4, TEAD4, DACT3, NUTM2F, SYN1, CELF1, AP2A2, MISP, SRCAP, FPGT-TNNI3K, KRABD3, MBD5, ZFHX3, APBA1, BCLAF1, MARS2, TP53, RFLNB, ATN1, CACNA1G, DBP, SLC26A9, CASKIN2, USP9Y, ZMYND15, NAAA, NEUROG1, ANKHD1, CIPC, DENND2B, SEZ6L2, GRB10, RANBP2, KRTAP4-16, CREBZF, GRID2IP, SNCAIP, SPATA18, NEUROG2, EFS, KLHL1, ARID4B, TNKS, MED13L, HOXA11, REXO1, HCN2, SSTR1, USP31, JMJD1C, IRF2BP2, MLLT6, SHE, TMEM229A, AP3B1, TMEM121B, SPECC1L, PDE8A, PPP1R37, ZBTB32, PRDM6, TRIM39, KIF1B, PPRC1, ETS1, LZTS2, PIP4P1, TLE4, CCDC154, ATXN7, NBDY, ARHGEF15, HELB, PHLPP1, N4BP1, CHTF18, MAFB, MAST4, RLIM, PRR19, ZFP36, CUL4B, OLIG3, TNS2, ZNF106, SMTN, STK32C, PANX2, TERF1, ARHGEF40, PODXL, SEC24B, NPAP1, MBD6, PRL, SH3BP1, KANK4, BTBD1, CWC22, MAP7D1, KCNH4, ZBTB48, KLF16, REV3L, ZC3H4, FMN1, PAN3, POLR2A, TTC3, STIM2, NUMBL, CASZ1, SNAI1, ANKHD1-EIF4EBP3, DNM1L, SPAST, SETD1B, INTS12, URB1, MSL1, ARID1A, TRIM24, MAST3, PACS2, HOXC4, AUP1, AFF4, EMILIN2, LHX8, USP9X, AMER1, TNKS2, DOC2B, NKX1-2, VCPIP1, PKD1, HROB, BAG6, SOHLH1, FAM193A, RNF208, SHANK1, MUC6, FYCO1, ABHD8, POU4F2, SPATA2L, IRS2, CIROZ, GRIK4, NACA, ELK1, VEZT, RAB11FIP1, NKX6-1, SSC5D, PTPRG, WDR26, ATG9B, EGR1, ACD, XKR7, EXD3, GGN, POU2AF2, CIC, PRR36, IRX3, FOXO3, FNDC1, TSPYL2, TOMM40, MAPK7, RPRD2, OXER1, ZNF367, MYC, FCRLB, FAM199X, LAMP1, PAX8, LMTK1, KLF4, FNBP1, CCDC85A, NUTM2G, C2CD4A, LRRC4, UBN1, F8A1, NUP188, ARHGEF28, NFE2L1, ZBTB4, PWWP2A, TAF6, MAMSTR, FOXI3, KCNH2, NCKAP5L, FGD1, MICALL1, NIPAL2, ARPP21, PLPP6, LRRC71, ZNF775, POU2F1, TENT4B, SUPT20H, PAX4, CAMK2B, AMMECR1, CLEC9A, CDC42EP1, CAMTA2, CSRNP2, DGKK, GAA, NPAS4, GLE1, SOCS1, AIRE, SEZ6, TEPSIN, PARP1, KRT9, DISC1, ZNF692, NCOR2, PIK3AP1, UBR4, PRDM2, OTX1, UBE2O, RHOBTB2, EIF4G1, EPB41L1, SRCIN1, SYMPK, TNNI3K, BAG3, CACNA1I, TRIM28, RANBP9, BSN, INO80E, GORASP1, GAS2, SH2B1, NCCRP1, HMGXB3, EP400, CCDC97, SIM2, INSM2, SCAF1, CCDC51, NXPE1, ZNF703, PER1, ATP10A
